Paper: PMC8437376 (part 13 of 14)
Source: Rummagene, which extracts columns of genes from supplementary tables. Genes are given as human symbols even where the study used another organism, and not in the table's order.

Column: NIHMS1737338-supplement-9.xlsx-P10P11-Ensembl_Gene_ID
Caption: yielding sets of differentially expressed genes (DEGs) and DEIs (STAR Methods; Tables S2 and **S3**)
Genes (2082): CKAP4, MORF4L1, ZNF518B, XXYLT1, ITGB1BP1, DHX8, ACSL1, APCDD1, WDR33, CACNA1H, CSDE1, POP4, NUDCD1, TRAF7, AP2S1, RBM3, ELP4, TSPAN17, NEFM, RORA, KDM1A, SKIC3, GNAO1, DDAH2, ZYX, MT1M, KPNA5, ZNF605, ANKRD12, VPS37D, ZDHHC18, TET3, B3GAT1, NDP, APBB1, ZNF462, HS2ST1, DYRK1B, FOLH1, PGAP6, ST18, ARL6IP4, ADH5, DPYSL5, TBC1D1, COX14, TOP1, NARS1, JPT1, LIN7B, NECTIN2, GNA11, CALR, NISCH, ARHGEF37, MEX3D, DDX51, ATOSA, USP3, TECR, MARCHF6, RSBN1, SLITRK4, GSTA4, VPS41, ACOT1, WNT3, PPFIA3, SAMD14, TLCD3B, SLC25A51, PPP2R2A, ELAVL4, MANEAL, PARK7, HNRNPA2B1, KCTD21, LHFPL4, CENPX, KATNBL1, WDR45B, HSD17B8, SYS1, LTF, MTCL1, PPID, DCAF1, TMEM156, KAT2A, SERTAD1, ZNF483, LPAR1, SCYL2, OXSR1, ERV3-1, WDR47, ARHGAP21, HSPBP1, PEX26, PGK1, CCNA2, ZSCAN26, VPS11, CDC34, TXNL1, MTO1, COASY, PEDS1, FPGT, THAP11, MAPRE2, SPATA2L, ZNF552, SH3GLB1, FOXK1, RPL15, CHMP2A, CSGALNACT1, IMPACT, CLK3, CPSF1, NIPA1, AHSA1, DNAAF9, HNRNPK, AKAP17A, MADD, TTC5, MCM3, GTF2E2, PLPPR1, COQ4, NDRG1, MARS1, IFIH1, SKIDA1, XRN1, PPT2, PANK3, EPB41L5, SLC24A3, MTX1, TUBG1, AFAP1L1, IFITM3, LRRC73, TNS1, BTBD17, GPRC5B, KRT18, WIPI2, ABR, RALGDS, GPR137, SNX32, SLC25A34, PPP1CB, KDELR1, POLR3D, AASDHPPT, CDC123, BCDIN3D, ZNF724, GNPTAB, RAD21, DCTN5, POMT2, CNIH1, GSTM3, SMIM7, TAGLN2, RESP18, KIF6, PLEKHA5, PICALM, SEMA3A, DHCR7, MZT2A, NCAM2, SERPINE2, THYN1, MANEA, KCTD7, UBE2D3, TTBK1, NUP153, SUGP2, OPHN1, GAREM2, NUP188, C12orf57, STRN3, GNB4, OSTC, USP6NL, WNT7A, APIP, FAM107B, DACH2, CAMK2B, TSPAN12, SEMA6D, COMMD7, HSPA13, ZBTB14, TXNDC16, TMEM123, DYNLT1, MCM5, ZSCAN32, LRRC41, KAT6A, KCNQ2, NCAPG, UCHL1, SMN2, EWSR1, SVBP, GSTA1, U2AF1, ZNF112, PAPOLA, TIMM13, H3-3A, ERGIC2, TBC1D22B, ANAPC16, ALDOA, RPH3A, SMNDC1, ASTN1, IMPDH2, NDEL1, VDAC2, SAFB2, HSF1, NNT, MSANTD3, RDX, ZNF260, RNF152, MAP1A, MAP4, DDOST, AURKAIP1, POLR2J, FNTA, ZNF91, ATP1A1, PSMA7, IFT46, NEMP1, NKRF, SPOCK2, ECPAS, RBM23, ANXA4, ELAVL2, FIG4, MRPL33, POMZP3, PITHD1, UBA1, ZBED6, PPP3CB, SNX11, PSMA1, EFNA3, SPP1, AGPAT3, CD164, TMED5, CAPRIN1, ZBTB10, HMGCL, LAMA1, FGD5, PABPC1, MCCC1, NAB1, ZNF444, IFT43, CBX8, SCARA3, ANP32A, ATP1B1, TIGD3, MMAA, MAVS, MYNN, ENPEP, TTC9C, SLC2A1, MYO15A, PEX5L, ACADSB, CBX4, SPRED1, ZNF718, PDIA4, EED, IARS1, HNRNPH3, TRAM2, KIF2C, G3BP1, MAP4K4, MAGED4B, MSL3, NARF, AVEN, TSC22D2, AMACR, FBXO10, TTC38, UBC, RTN1, HNRNPC, TMEM185B, HVCN1, TMEM74B, DLG4, RPL41, VPS45, HELZ2, CD320, SNU13, POLRMT, CTNND2, ELP5, RCBTB2, HSD11B1, GSTM5, MMP15, RB1, CCDC22, CADM1, EI24, NID1, GLG1, SNX3, ZKSCAN1, FKBP14, SENP6, OAZ2, PLOD3, FTH1, PARP1, LIMS1, GFAP, MZT2B, HERC1, LZTS2, PDCD10, FAM120A, IDH1, ACSL3, GNG4, SAR1A, RBM39, ALDH6A1, GNAI3, KIF13A, RPS24, FERMT2, AP1M1, TMEM59, ZFC3H1, FBXO3, MASP2, ZNF790, UBA2, LSM10, INTS12, NEDD8, LINGO1, ARAP2, NUDT9, SNAP91, BEX4, MPZL1, PRKACB, OGFOD3, NSD3, PPP2R1A, JKAMP, RRP7A, HDDC3, JRK, EML1, RAB11FIP5, FKBP1C, TARBP1, KDM3A, AP3S1, WDR6, TRIM72, LYRM4, ACTL6A, MICAL1, BLOC1S2, CCT6A, ASIC3, RAB3IP, PACC1, CCT4, TSPAN3, CUTA, DRG2, SERPINH1, TIMM21, ERG28, ZP3, MAPKAPK5, SMIM17, ZNF768, CHLSN, MED30, TPRG1L, DDX28, ALDH9A1, CCNYL1, RGS1, TMX1, LGALSL, AZGP1, KDR, CA11, NPIPB2, DDX17, RPL3, CCDC152, ST3GAL1, VPS37C, ST6GALNAC1, HINFP, ZNF706, XPA, SMU1, MATCAP1, OCIAD1, PCBP1, SPTBN2, CD200, NKIRAS2, RBM45, BCL11B, EPS15L1, PRKCSH, ZSWIM8, HMGXB3, NECAP1, SURF1, XBP1, MBD1, RFK, SFPQ, HPS3, DNAJB5, NOL9, NEU1, PTBP2, SLC35E3, CYTL1, PTPA, BCCIP, PSMA5, ARLN, COL3A1, WDR3, DNAAF2, RPL31, INHA, PPP1R14B, TPRKB, DCAF16, FAM229B, CTNNA3, SARS1, CFAP418, RPL30, PDE2A, UCP2, PEMT, DOK4, RPF2, AZIN1, CHRNA5, TAGLN3, LYPLA1, PSMD10, SDHA, ST6GALNAC6, PRMT2, CD34, COG5, FLCN, BTAF1, GPRASP3, NUP160, SART3, RBBP4, CKS2, FOSB, APLNR, HES4, PLEKHO1, MAP3K12, AMPH, LUC7L, CTNNA2, FGF13, GATD3, BRAT1, EPS15, VWA5B2, ACTR3, ZNF689, DDX21, INTS9, SLC39A6, TIMM22, TMEM198, OTUD4, PITPNM1, COPE, LAMC1, PRPF38B, LDHA, GABARAPL1, RTN4, SLC9B2, PCBP2, MAP2K2, NPIPA9, HNRNPH1, SLC25A44, TSLIG3B, MFF, NOS1AP, CLTA, SERP1, TSPYL2, DMRTA1, VRK2, B4GALT3, CDYL, SNX17, LRCH2, ATP5IF1, DYNC1LI1, PREB, APAF1, NRDE2, DDX43, CSGALNACT2, KDELR2, FOXD4, RRN3, TSC2, VKORC1, DYSF, SCN3B, SEPTIN11, PNOC, UBTF, CMC1, NAP1L4, KLHL7, ZMAT2, WDR70, GLOD4, KLHL28, SLC3A2, OLA1, DNAJC5, ATP6V1C1, CLSTN3, RHOBTB1, CNN3, MED28, NBDY, SELENOK, RTP5, PYCR3, FAAH2, EIF3C, SCRIB, GATAD2A, GIMAP6, GPM6A, RPL22, SEPTIN5, PDZD4, H2AZ1, GRIA2, SPRED2, ZNF623, ELAPOR1, APH1A, SSR2, GOLIM4, LMO7, LGI2, NKG7, PURA, ATXN7L3, GPR75, TOLLIP, CHORDC1, SLC35A4, SMPDL3A, FAM47E, THAP2, ABCB1, GNB1, H1-2, PIGF, SMARCA5, GLRX3, AP1AR, USP8, SERBP1, SERPINB1, ADGRG1, NLRP1, JAGN1, ASCC3, THRAP3, CXADR, OST4, PLEKHG3, RNF8, PTGFRN, GCN1, MRPL21, DNMT3A, TMPRSS3, SPCS2, ZFP28, PTRH2, SH3GLB2, CCDC88A, ANKRD54, RND1, DCPH1, ANKRD13C, SERF1B, COPZ1, KIF21B, RPS4Y1, CENPT, CLIC6, PNRC2, NOP56, ZNF397, PDIA6, SEC24A, TBCD, PBK, ZCCHC12, COQ5, EAPP, CDC25A, RALY, DCAF12, SUFU, DZIP3, EEF1G, TMEM38B, PPHLN1, MAN1B1, MEIS3, GALNT15, POGLUT1, SCAP, NCAN, EXOC7, SYT11, EEPD1, WARS1, MDFI, SERPING1, TRAM1, CHST7, NEK7, NABP2, TMEM128, LYPD5, ATXN10, DDX18, SETDB1, NUDT5, NRP1, OGG1, HSPA1A, ESAM, CD69, MRPL47, MT1H, ZNF629, MAP2, TMBIM6, RPA1, TTC3, PDCD7, RPL27A, DR1, ARSK, KLHL2, SNRPD3, ROGDI, NPEPPS, LYRM2, RASSF2, NDUFB5, EIF4G1, BLOC1S6, EPHA6, PFN1, LEPROTL1, ID2, PPP2R5C, MCPH1, C19orf25, BOD1L1, SURF4, SLC1A4, PSMD2, TOR1AIP2, CKB, TRIM54, AZU1, C22orf39, HEYL, MAP6, SUMO1, MTRFR, SULT1A1, STRAP, DHRS7, EIF2B2, SRP14, ACO1, ARHGAP33, CTDSP2, PPIB, GDAP1L1, MYCBP2, DLST, PDE1B, H2AJ, DESI2, MAPK8IP3, TOMM40, OXLD1, CACTIN, KIAA1755, NVL, EIF1, CYB5R3, TM7SF2, TRAPPC6B, SNX33, CDC26, HSPA5, NARS2, PAPSS1, SMN1, ZNF436, SPAAR, TRIB2, SKIL, CUL3, PET100, NTAQ1, RALA, PANK4, CARS1, RHOXF1, NUP98, LRRC4C, SZT2, SLC37A4, RBSN, WDR59, DEFA4, MYBL1, RPL10, EEF1A1, CINP, EIF2S1, DNAJC1, TCERG1, ARMC6, SIN3A, EIF3H, SPRY3, LRP2, ITGA8, NUCB1, DNAJC18, RUBCN, AP2M1, ERBIN, HDLBP, GIGYF1, GANAB, CADPS, BCL2, TCF12, HSD17B4, MARCHF7, EFNB1, PRKAR1A, TIA1, ISLR2, RPL8, TARS1, CACNG4, TP53, EMC6, ASPSCR1, TCTN2, GTF3C3, TMEM8B, DNAJC3, ADCY5, DOCK5, TMBIM4, ABHD17A, PLAGL1, STIP1, TMEM154, NSA2, KLHL4, USP39, BIRC2, SEC23B, TMPO, RAB11A, KLK7, RASA4B, STAR, MACF1, GLUL, ZBED5, CHCHD3, ACTL6B, EMC1, PRRC2A, MTFP1, SMIM26, OGT, CNBP, LZTR1, PTPN5, DROSHA, METTL13, GNG2, CAMKK1, EIF4B, LIN9, SLC25A26, RPS2, TSC22D1, IRF2BP2, RPL17, SH3BP5L, TAP2, PPAT, HSPB1, XPO1, DEFA1, PPP1R2, BMI1, MAP7D2, PDGFC, CHURC1, FAU, SYTL1, COL1A1, THOP1, PLIN1, HIPK2, CEP97, HLA-DPA1, IER5, NREP, RAMP2, G3BP2, TGM2, ALG9, AFG1L, PHF3, RPL37, MRPL32, RASA1, SCGB1D2, C1orf198, PIK3CA, CIRBP, ENOX1, DCLK1, ADAM17, ETV6, FANCG, COL4A1, ACVRL1, MLEC, MOB1B, HNRNPDL, CDK8, MCL1, MGRN1, KLRC3, IFT57, SELENOF, IPO9, RRP8, SPART, RBM14, UQCRFS1, RBM42, ULK3, RAB33B, EIF3M, NRM, PCDHGA11, BAG6, ASNSD1, SEMA4C, RER1, THEM6, TP53TG3D, IFT27, NINL, GUK1, GSPT1, MTG2, CD2BP2, TMEM178B, PDE11A, USP9Y, EEF2K, MTMR6, KLHL22, PRRC1, VASH2, BNIP3L, C9orf40, DDX60, SEC63, CABIN1, CKMT1A, UBE2T, HES5, AARSD1, SRSF10, SBF1, TSEN2, HERC4, MARS2, PTMA, PHC3, BFAR, ENG, RHBDL3, GSTO1, TPP2, CNPY2, TTC19, RADX, MRPS2, GALNT1, WASF3, XRN2, SLC16A2, HEATR3, TNFRSF1A, PDS5B, RPS26, RPS29, CAPZA1, C15orf61, RNF138, LXN, SPG7, ARPC3, CEP89, EIF4H, OAF, PDCD11, OSCP1, ENTPD5, THEMIS2, CRIP2, TMEM11, ABHD16A, COX7A2L, NUP205, COX11, PHF6, UBA6, OAS2, HERPUD2, FRMD4B, HM13, UPP1, TCAP, CYP20A1, NUP35, TMEM63A, SCGN, ZNF197, WDR36, TMEM43, LAMTOR4, ZNF45, MTURN, CDCA7L, SLC29A4, CLN8, SRSF9, RIC8B, ADD2, ARHGEF25, DNAJB6, CXCL12, SATB2, APEX1, ARL2BP, DNAJB4, ZNF649, PSPH, ST6GALNAC4, PYCR1, LRRC26, EIF1AY, ERGIC3, CCT3, RABIF, SNRNP200, RPL11, VEZT, SATB1, TSPOAP1, WDR13, SIPA1L2, PLEKHG5, ZNF275, NKD2, EIF3K, PDSS2, TP53TG3C, KIF1A, CKS1B, PPP1R15B, BMERB1, MAP7D1, KDM5C, ZDHHC5, DOC2A, PAQR4, PREP, RGN, MACROH2A2, SPESP1, PLEKHA8, CBS, ADGRB2, SCN2A, C9orf72, SRSF4, NUTM2D, CDON, RNF130, UBE2J2, PAPOLG, ITM2A, ZNF292, DDX5, RPS3A, SLC35C1, C2CD3, PCNP, RNF216, POLQ, KLHL9, YIPF3, CHD3, SLX4, ZNF672, CCT5, MYL6, CPVL, CDH24, TBC1D30, HTRA3, SMCHD1, HLA-DQB1, CC2D2A, MPHOSPH6, CDC6, SOX18, DHRS12, GNAS, SRSF1, CCDC186, PATJ, NAXE, TRIM61, ATP1B2, SF3B1, DST, CRLF3, PCGF3, PTDSS1, PIGG, LASP1, HEXIM1, CS, EIF4A1, DNAH10, PCDHGA10, CDK4, GNAI1, RPL27, RPS6KB2, ING1, SLC39A3, SLC30A5, DHX15, VEGFA, GLS, TTC21B, CCT2, SSRP1, WNK2, FARP1, VAPA, MEX3A, QKI, EDF1, DDR2, RHOT2, LGI3, SPTLC1, KCTD20, EPHB4, PPP1R18, WDR55, ARRB1, ZNF384, ZDHHC16, SDHAF1, FKBP11, VOPP1, CCDC167, AGAP1, SAE1, SLC5A6, NUDCD2, RNF146, NAP1L5, DCAF13, DNAL4, TMEM237, KCNJ8, KIFBP, EEF2, PSMD7, PIP4P2, NUP133, UGDH, SPTBN4, KMT5A, RAF1, USB1, GTF2F2, PPIC, TMEM144, KHSRP, MICOS10, FCGR3B, CRIPTO, FBXL6, HYOU1, LMAN2L, ADH1B, AHCTF1, NDUFS5, ATF2, BOLA2, KLHL18, SPINDOC, JRKL, ZBTB5, RPS20, CHMP4A, TAF7, L3MBTL1, ABLIM1, CTNND1, ELOC, TRH, TRAF4, LRRN1, PRKAB1, SLC36A4, MAGED4, LINC02798, DDAH1, INTS3, CAPG, ATF1, FLNA, BRSK2, H3-3B, SPICE1, PRKDC, HMGB1, IGFBP2, PEPD, EIF3A, RPGRIP1L, PRND, PEBP1, SUPT5H, PTPRU, PLCG1, VHL, DLEU7, XPO7, IRS2, PDLIM3, SFT2D2, HSPA9, FKBP4, SUB1, BHLHE22, NQO2, SAYSD1, APLN, ARL3, DAPK1, CRYZ, BLTP2, GAS7, NOVA2, SDC2, TMX4, SNRNP70, DDX55, ENHO, ZBTB11, TRMU, SUGT1, PLGRKT, SLC14A1, RGMA, VPS53, NIPSNAP3B, KCNG1, MAPK8, LRRC42, CYYR1, RBM12, EPB41L1, AGMO, ARVCF, ZNF207, RHOA, SMARCA2, USP4, PRMT7, FNDC3B, PLA2G12A, PSMF1, POFUT2, RAP1A, PDLIM4, ARL5B, CLEC3B, GRIN2B, HSP90B1, P4HTM, SNCA, INO80, TSNAX, FYTTD1, FNBP1L, SOCS6, FDX1, CDIP1, ACAD8, C11orf24, PSPN, NPM3, ZFP1, PNMA1, SIPA1L3, CDC37L1, ATG9B, HLA-DQA1, FRG1, CHAC2, WDR82, ARPP19, LGMN, BEST1, INTS7, COA6, ARAP3, NAMPT, ACTN4, DDHD2, BORCS7, DNAJA1, P4HA1, RPL4, STX5, C1orf216, PCYT2, GULP1, PABIR2, SDF4, MCRIP1, TERF2IP, LRRC75A, MRPL54, CAAP1, ACR, DDX24, GLRA2, TPD52L1, PPP1R2B, TTC28, IGHMBP2, NDUFB1, AEBP2, TPM4, SRI, SNF8, MCF2L, SEPHS1, WDR48, MYC, HECTD2, PARVA, AKT2, PLCXD1, ASCC1, PKM, KHDRBS1, YWHAQ, DCLK2, TIE1, ZNF425, GOLGA7, PER2, SETD3, RDH14, SLF1, HSBP1, DDB1, PLEKHB2, TMEM259, GNPAT, ORC5, AMPD2, MMP11, NEK9, IRGQ, EXOSC10, EID1, ACTG1, ATG10, DNM1L, MATR3, TSPYL5, CXorf38, CERS5, FTSJ3, MIDN, NPIPB4, GAPDH, ZNF175, RPL13A, DNAJB11, CHGA, NCOR1, TSKU, IFT38, PGAM1, RPS15, SLC25A3, APBB2, C15orf40, SELENOP, TRIM16, NME1, MRPL3, TMEM183A, RAB14, FLT1, NUDT2, MOBP, TMEM63B, NOTCH2, GPC1, PPIA, DCTPP1, COL1A2, CHML, XPNPEP3, LARP6, STARD9, HES1, DIS3, PLOD1, SARAF, LSS, UBFD1, AP3M1, SERPINA3, KDM5B, RPS19, SLC30A9, PHYHIPL, KLHDC3, ST6GAL1, ZNF621, SDF2, DIXDC1, NDUFS1, GOLPH3, PDS5A, TUBGCP6, KPNA2, NOS3, REPIN1, CLTRN, JMJD6, TULP4, VIRMA, OPRL1, ZNF169, CDCA4, SMARCE1, KDM4A, PHF14, TM4SF18, SDHD, XRCC5, TMEM14C, RIDA, MGAT4B, MLLT1, GABPB1, MRPS5, CREBZF, DDX23, GSTK1, CAT, TMOD3, HCFC1, MSH6, FGF7, VAT1, RPRD1A, OTOGL, SLBP, NAP1L3, B3GALNT1, SGIP1, ZNF727, CDT1, HBQ1, RPS9, COPB2, TSPAN14, ZBTB24, UCK2, RIC8A, STRADB, ATP5PB, DNALI1, BCL11A, SDF2L1, RNPEPL1, RSL1D1, EDC3, ATP6V1H, RNF121, PHACTR3, WIPF3, CDKN2C, ZEB2, TTR, SLC6A15, DCAF10, ZNF641, TRUB2, UBR7, ATP2A2, SIRPB1, JOSD1, CPNE6, NFIL3, ZNF652, YIPF5, LRP1, RPN1, ARHGEF2, MAFF, ZNF638, ABI1, HSD17B12, FZD2, CCPG1, G2E3, MAGED2, WDR27, NOMO1, UNC13B, IL20RA, KHDC4, UBE2E3, TRAPPC12, MIER2, IDH3G, CYB5A, TFRC, FKBP9, GSTP1, FAM204A, PTPRH, RPAP2, POMGNT2, SPEN, PHF20L1, SEPTIN7, MTHFD1, ZBTB12, PPP1CC, MEX3C, ZNF280D, ZNF532, TTC17, TFCP2, MECR, PPP1R15A, GMEB1, KANSL2, TLCD3A, HAT1, DPYSL4, PPP3R1, RNF114, EXT1, MRI1, GRIN2C, VILL, SLC2A12, RPL7, NAV1, KIT, RPS10, MKNK2, ZNF774, ZCRB1, DHX9, VASP, POLR2E, GID8, ARL4D, ARHGAP5, FBH1, SAMTOR, KCNA3, GLRB, XPO5, CFAP410, ARF4, PSMD4, EIF4G2, ZNF331, PM20D2, MSH2, RPS6KA2, HMGB2, TNFAIP1, SYT5, FAM241B, SRARP, ORAI2, NAA40, ADAMTS7, PCDHGB4, TBC1D14, NDRG4, ATF4, ITGAV, ROBO2, MIGA1, BAX, GRM8, PCDH12, ZFTRAF1, PTPN9, FASTKD5, ITGB8, RPL18, IL3RA, SRPRA, ACTR10, ATP1B3, PGR, ATF6B, MRPL19, GGH, AFDN, AMFR, CCZ1B, PSME3IP1, MMAB, SDR39U1, POLR1E, ZFAND3, RAD23B, EXT2, GPM6B, CIAO2B, SCAMP1, DIABLO, SEC24C, ANKRD17, MRPL50, BEX2, LRP5, LRRTM4, ATP6V1E1, ZNF616, ESS2, CXXC1, TCF3, NDUFA3, APP, UBE2L3, CTR9, C12orf76, DYNLT2B, HDHD5, CSRNP2, ZBTB40, SRSF7, RASA3, HSPH1, B4GALNT3, AGRN, FAHD1, REX1BD, ZNF22, MRPS28, PPIL3, RAB3B, NHSL1, RACK1, EEF1D, TFDP2, BRD4, TMEM132A, MTA3, IFNLR1, CSTF3, XPOT, TMSB15A, INF2, SLC22A17, SBF2, GABRG2, DLL4, CES4A, RACGAP1, FMNL2, ARFGAP1, CCDC127, MBOAT2, PAK3, MPZL2, CARHSP1, DARS1, RPIA, LSG1, ROR1, CDC42BPG, SLC11A2, CDK2AP2, H2AZ2, CNTFR, NELFCD, MCF2L2, TUBGCP4, TTYH1, LYSET, NOXA1, HPS4, CDH5, RSRP1, AKAP8L, TUG1, SFRP5, TST, LYRM1, SGPL1, EID2B, SULT1A3, APLP2, CCNL2, BAD, THNSL2, NONO, EVL, ANKRD30BL, RPL23, RBBP7, TMED9, TRAF1, HEY1, OPA1, UBALD2, MPLKIP, SARM1, ZC2HC1A, MIER3, MAZ, LINS1, SLC31A2, RIOK2, PRELID1, TMTC3, USP15, NUDT21, HSPA4L, SAMD1, NAPRT, MAU2, COPB1, NFIX, N4BP2L2, RPS23, LDAH, HNRNPF, PLXNA1, ACVR1B, PDCD2, PTPN12, AP3D1, FZD8, RPL14, FBXO30, CRY1, EMC9, COPS5, WTIP, EEF1B2, SIAH2, INPPL1, NEK4, EPHB2, MSMO1, THAP8, ARHGEF3, ARRDC3, OLFM2, EFNA2, ADGRB3, ZNF326, DLGAP1, HMG20A, SERTM1, FAM221A, RYR2, CENPP, SEPTIN4, BCLAF1, LTA4H, METTL9, TBC1D17, NSUN6, MRFAP1L1, GPRASP2, FN1, SNRNP27, INTS8, ULK1, FAHD2A, EP400, HAPSTR2, PML, RAPGEF2, CPSF4, SMG8, CUL4A, BRF1, MTR, DRC4, TNC, SLC7A1, TRAPPC8, STX4, ANKRD44, FXR1, KLF7, NFYA, RAPGEF1, HMGA1, HSPE1, TM7SF3, PADI4, MRPL37, CDH2, PISD, MDH2, SOX2, TNPO3, PEG10, NCOA2, HDIP1, ODC1, HSPA8, NCBP1, SH3RF3, TXNDC12, CTIF, ZNF74, STIMATE, ZKSCAN4, CEP350, MPV17L, FDFT1, FAM89A, HLA-B, BHMT, EPHA2, PANK2, ATP5PO, NOTCH4, PNISR, RBM12B, LUC7L2, FN3KRP, CLK1, SEC61A1, GLIS2, GSTM1, ZC3H11A, HP, GALNT2, MRPS18C, MAPK8IP2, NCS1, FGD3, SFXN5, FAM161B, MRPL34, SIX3, PSMD3, SNX19, GRINA, NMRK1, ERGIC1, COX5A, ZNF610, ATG14, TMEM106C, ZSWIM5, WNK1, FBXO11, PNO1, SLC67A1, ALG5, LRRC59, NANOS3, TRIM36, NOL8, GABBR1, TRAFD1, TRABD, CAPN5, ACSF3, SNAPC3, TXNRD1, YARS1, KIFC3, B4GALT2, MARCKSL1, AADAT, KCNB2, BRD2, OBSL1, MED20, SSBP2, VSIG10, RSAD1, RANBP6, TTF1, RPS7, NDUFS4, R3HCC1, MNT, GZMH, STK17A, FBN3, DOCK9, M6PR, KDM2B, OSGEP, AMOTL1, ARPIN, EXOSC4, MAN2B2, COL9A1, CFAP61, ZEB1, SLC25A38, MTREX, USP22, EME2, EIF3J, ARL6IP6, TMEM50A, STRN4, NHP2, ZNRF1, MLLT3, SMC3, NT5C3B, SSR1, MANF, ARIH1, DEFA3, TGOLN2, BOLA2B, CDC23, PACS2, NACA, SMIM14, PAICS, DYRK2, BNIP3, CYB5D1, DCTN3, ATP5MC3, SLFN5, LAMA4, STK40, ARGLU1, B4GALT7, SLC10A5, ADD1, SRSF6, BRK1, COX10, CSTF2T, SLAIN2, HGF, PIP4K2A, TFPI, PLP1, AP3B1, GRAMD2B, FUBP1, XAF1, PDIA3, ZNF592, CELSR2, NOMO3, SEMA3B, RPS3, PCDHA4, BCR, HNRNPA1, CBX2, UHRF2, PFKFB2, MSANTD4, DHX36, MMP2, MCM7, SLC39A1, HNRNPD, RHBDL2, DOP1B, CELF1, MACROH2A1, FAM89B, ADIPOR1, YKT6, RBM4, YWHAZ, CENPV, AACS, POLR2G, CCDC57, DYNC1LI2, BCL2L13, SEC31A, COX20, E4F1, AGPAT1, FXYD6, C1orf162, RLF, CDC42, NUCKS1, TTYH3, NLGN4Y, CBX5, SHISA5, TIAM1, TM9SF2, TRO, MOSPD3, RDH11, SNAI3, MRPL18, SPACDR, ARHGEF18, CAMK2D, CCNY, USP36, KMT2A, DESI1, PURG, C17orf75, PPP6C, TCEAL9, PTK7, WDFY1, TRMT2A, YIF1B, MEDAG, KCTD5, FLNB, SPTBN1, TSLIG2, KIDINS220, EML5, MFAP1, CCDC6, LPCAT1, TDRD9, STMN1, CYTH2, EFTUD2, KLC1, SENP1, NPIPB15, ZNF738, BUD23, CCDC82, MRS2, STRBP, PPP4R2, DGAT1, APBB3, FGD1, LAMA5, DOCK1, GRM3, PARP6, TANGO2, VPS26C, GAS2L3, ILF3, BST2, GNG11, EDN3, TCTN3, DOC2B

Column: NIHMS1737338-supplement-9.xlsx-P11P12-Gene_Symbol
Caption: yielding sets of differentially expressed genes (DEGs) and DEIs (STAR Methods; Tables S2 and **S3**)
Genes (1130): ARL6IP6, GET4, SOD3, AKIRIN2, LGMN, OLA1, SPTLC1, DNAJB11, INO80B, CEP89, MAP7D2, PHC3, HNRNPA2B1, MAP2K2, TPM4, H3C14, LPAR1, COX16, DEPP1, PER1, PGBD3, CBR4, RGN, CHML, UBE2L3, HP, SAMD1, ZNF529, RBMX, OAS3, RAC1, GORASP2, MEGF6, CYTL1, H1-0, EGLN2, KAT6A, LYRM4, AHCTF1, PLCB3, BEX4, MTDH, NDUFS5, EIF4H, NIPBL, CRIP2, CHMP2A, ZFYVE26, POLR2E, GTF3C3, COPZ1, MAPDA, NARF, CDO1, RPS27L, CPNE9, MCCC1, WNK2, WDR36, CEP350, KDM3A, ACVR1B, ATP5MJ, POMZP3, ANKRD37, ZNF141, POLR3H, FSTL1, PCDHGB3, KNOP1, KIFC3, PFN1, ALDH9A1, KHDRBS1, PAGR1, TST, DHX15, TBR1, SRSF9, PPIL3, RDX, POLR2J2, RPL11, ACP1, RPL27A, MACROH2A1, SEC14L1, ELOB, IGFBP3, TAF4, ASH1L, DPP4, RPL10, DLGAP1, SETBP1, SRSF1, BAIAP3, MATR3, CELSR2, SCD, MPZL1, ANAPC1, MRPL42, HSPA1A, TNPO3, XPNPEP3, ORMDL1, VTI1A, ATP2A2, TCEAL9, TANC2, TMEM132B, ENC1, MTF1, COG7, SAFB2, FAM131A, SPC25, DDX60, HOMER2, CLDN5, ARGLU1, RSAD1, HYOU1, CRISPLD1, H2AZ1, TRABD2A, RBM14, GJA4, TRAPPC1, TNFRSF21, FANCG, PDP1, OTULINL, TM4SF18, CRACD, ZBTB40, GRIK5, PDE6D, MAP4K4, LDB3, PDZD7, OGT, EIF2S1, OGG1, PRMT2, SPAG9, ARPIN-AP3S2, MOB1B, HSF1, CNTN2, HSPH1, DHRS7, LUC7L3, PSMB5, RABGAP1, SLC24A3, AP3B2, RPS2, IMPACT, LYPD5, PDE1B, FKBP9, PRKCSH, ERBB3, MDK, DOK4, KCNJ8, NSA2, FMO2, EIF3H, DPM1, PCDHA9, SNAPC3, HSD17B12, DCTN6, CTNND2, MAPRE2, USP18, IDS, SMURF2, PTP4A2, RPP30, OLFM2, CHRNA5, KATNB1, RHOBTB1, JOSD1, SAAL1, PSMD1, ST6GALNAC6, H3C15, LTAP1, RBM3, PFKM, MYOM2, ZNF384, CSTF3, SART3, CMC1, SDHA, BRSK1, LCN15, FKBP4, PUM2, GABRA1, ARRDC3, USO1, KLHL12, PPP2R3B, KCNS1, MRPS22, HEXB, RBM12, CEP15, PTPN12, RHOB, FMNL1, EIF1, BCLAF1, THAP11, BLOC1S2, VSTM2A, ACOT1, GPM6A, ULK3, APLP2, BICD1, SSR3, MAPKBP1, PPHLN1, PIK3C2A, CENPP, CLN8, CENPQ, MAP2, CBX1, ABCA7, KXD1, ELAPOR1, ELOVL1, SSB, LCN12, THAP4, ZNF593, RTL8B, HES1, NSD1, TRANK1, MEX3D, UBC, DARS1, DLL4, PTPA, NSG1, AGPAT1, RPS20, C1QB, COIL, RNH1, NBPF1, TAF9, PPP3CB, DYNC1I2, PSME3IP1, TCF25, HLA-DRB5, DZIP1L, ASAH2, PILRB, MRPS18C, PLIN2, IL17RB, PSMD3, HLA-B, RBM4B, HM13, SMARCE1, TTR, THAP7, CFLAR, FUBP1, SARAF, DLG1, HNRNPC, COMMD8, PPIA, FAM120A, TCIM, NDUFV2, DSCC1, AK4, H2AC19, EEPD1, ABHD17B, FOS, PPIG, AMY2A, ELAVL4, NR4A1, TMEM63B, MLEC, EWSR1, ANKFY1, TMEM203, HDAC2, YWHAH, ZWILCH, KIF1B, PLEKHH3, SLU7, NFAT5, METTL13, CNTFR, CENPV, ZEB1, MTX1, ANAPC16, CDC6, TM2D2, TF, DZANK1, MRPL34, RGS6, CKS1B, ZEB2, VTI1B, MZT1, VDAC2, AKAP8L, TRO, EMD, ATF4, AUTS2, CEP170, NUDT9, GCDH, GPM6B, PRPS1, RPL41, HECTD2, USP1, SORD, PIKFYVE, PRMT1, CRLF1, ZNF397, LRCH1, WDR27, MCM7, RER1, COASY, PCBP2, CLK3, FKBP1A, RAB11A, GPX7, CNDP1, SAMD10, GLRX3, HNRNPD, NVL, ANP32E, TTC28, ATP5IF1, CYYR1, MAN2B2, LMBRD2, CFAP410, PDS5B, PMEPA1, ERVK3-1, KCNN4, GNE, APPBP2, RSF1, CDK18, HNRNPR, PPP1R2, MMAB, CORO6, SMYD5, RRN3, VEGFA, MRPL32, AP1G2, INPP5F, TRIM54, PLCB2, RPS28, SCAP, DLGAP4, RPRD1A, STC1, FOSB, DDX28, PNMA6A, CUEDC2, MGRN1, MAP3K2, EFNA3, WNT7A, SKP2, H4C15, ELP5, HSD17B8, PEDS1, SLC35E3, PURA, RAB6A, TMEM98, AP2A2, AACS, SLC2A3, PTMA, UBB, ZC2HC1A, PNO1, SUPT5H, USF3, RMND1, GSTA1, OST4, JMJD4, ACTR1B, SRP14, RABIF, MRPL22, WDR1, IMPDH2, KRABD1, ANKRD10, INTS3, MYH7B, PAIP2, NPIPA7, CARNS1, ARHGAP33, CLIC4, NDUFB3, FYN, NIPSNAP3B, CDC123, RNF14, IGFBPL1, SFT2D2, APOL6, INTS8, GTF3C6, ASPN, MRPL18, ASAP2, RABEP1, GRIN2B, PDE2A, ZNF514, KRT19, ARL17B, MAPK11, HAGH, TNNT2, KDR, ITIH5, ARRDC4, HPN, SS18L2, IFI44L, CPNE6, TFRC, NFS1, SUMO1, CAPZA1, DDX27, SMIM30, RTN4, SSRP1, PRXL2B, GNB2, LYRM1, ISLR2, C5orf15, SLC22A17, MDH2, YKT6, TSPAN3, ITPKC, NEDD8-MDP1, TSC22D1, TMEM14C, PABPC1, TOM1L2, DDX17, GLB1L3, PROM1, ZFP36L2, HDAC8, TRIO, HNRNPLL, HLA-DQB1, TIA1, TMEM11, UPP2, GPATCH3, LUM, TEAD1, RBBP4, ESYT1, CDKN1A, EID1, CDH2, NUDT21, CC2D2A, CZIB, XRCC1, SEPTIN11, GNL3, TMEM63A, RPL4, STC2, INF2, TTC19, TRAPPC8, IFT38, WDR48, YME1L1, TIMM29, IARS1, ELOA, TESPA1, MAGEE2, HVCN1, OSCP1, ACTR10, SEC24C, C1QTNF6, HHATL, CBS, TUBG1, ARAP3, COA6, CRIPTO, WDR70, NOMO3, CYC1, SUGP2, ABCA6, LRPPRC, MAGED2, EXOSC7, FGFR1, NEFM, MAK16, TNFRSF6B, ZXDB, HEATR3, SKIDA1, CLIC5, MAFF, NRARP, DCTPP1, TMEM50A, MAGED4B, GNAS, SYS1, ZUP1, NRDC, NEK11, RSU1, VWA5B2, SMIM14, LYNX1, LYPD8, QKI, HLA-E, THY1, ZNF425, VPS35, MACF1, AKAP8, KCTD3, GAA, PEX14, BOLA2B, JUND, HRNR, SLC25A6, SEPTIN7, PDCD6IP, ARID3C, GNAZ, GPRC5B, NDUFS4, SCOC, TMLHE, ARHGAP21, GABRG2, LTK, NDUFC1, FTH1, NONO, RPS29, EEF2, SPATC1L, RPLP2, U2SURP, ZNF718, CD2BP2, WNK1, RTCA, MRI1, IFNGR1, NAMPT, PPP1CB, RAB35, ASAP3, STX4, SLC20A1, PIP4K2A, NOL9, PLA2G6, NAP1L3, IGHMBP2, ARHGEF16, TINAGL1, RACK1, DNAJB6, DNM1L, OAT, RNF152, DR1, EPRS1, WNK3, PYGO1, CKS2, HAUS7, ULBP3, HIPK2, H2BC21, PNRC2, ILF3, DOC2A, SRPRA, PLEKHG3, MIER3, OGFR, UBALD2, NUCLEOLIN, NUDT16L1, UNC119B, CABIN1, LDHB, SPPL3, NDRG4, TPT1, RAB1A, TMEM184B, THADA, SGCB, CCDC71L, PLK4, TSPAN6, ZNF652, CD22, UNC13B, NDUFA13, CD200, RSAD2, IER2, NARS1, IFI27L2, ABHD16B, CCDC59, MYRF, STAB1, ZNF681, PEBP1, PAICS, COPE, TXN, PEMT, TMEM187, NPC1, PLXNA2, HSPE1, SFPQ, FABP1, HBG2, WDR55, MRPL24, PLCG1, STRAP, SPATA33, DEK, TRIM14, TUBA1A, ACSL3, GPRASP2, CD93, CCT8, ZFC3H1, LDAH, APP, IFITM3, NDUFS1, CCN1, NOTCH4, TACO1, HSBP1, PRRG3, TOB1, DYNC1LI1, TUBA1B, CDC42EP3, XPO1, ISCU, SLC5A11, AMPD2, KPNB1, RPL14, SEMA3A, ACTR3, DDOST, PABPN1, TRIM61, CEP63, MMP2, MRPL33, PIK3R4, UBE2L6, FIG4, DHX9, UFSP2, PCLO, QSER1, OSBPL10, ZC3H15, SPESP1, SATB1, LGI3, CUL3, TMEM237, TTYH1, ANTXR1, SOHLH1, UBE2A, CCNE2, SPINDOC, FN3KRP, CTNND1, CWC27, UBE2T, PPP6C, TOR3A, TRMT61B, SF3B1, MRPL47, SRR, ADNP, HP1BP3, HLA-A, HLA-F, WNT3, SPEG, RSRP1, OLFM1, FDFT1, AZIN1, RIGI, CTNNA3, REPIN1, SGIP1, M6PR, MIX23, ZNF568, PURB, ROGDI, SET, MRPL41, SPIRE2, RBM17, RPSA2, LIMCH1, AGAP1, EIF4A1, MAZ, PDLIM7, KCTD7, SRI, HMSD, EXOSC4, VHL, MRPS21, JPT1, HMGXB3, ZNF268, HSPA5, THEM6, PBX2, ALG5, RASA1, MORN4, ARL3, C1QTNF4, RPL30, DCTD, ATP6V0A2, SNRNP27, CSNK2A2, EML2, ENGASE, CTPS1, ZPR1, PPT1, H2BC5, CHAMP1, GRAMD2B, FEZF2, ELN, ASPH, CDC37, MYNN, YWHAZ, EIF3C, MARVELD1, MRPL43, MRPL13, WDR33, DNAJA2, NAP1L1, RHOXF1, TMBIM4, RAB20, CLDN11, MDH1, TRAF7, LTA4H, PKM, STMN1, BTF3, MFF, ZNF248, H4C14, GANAB, EFTUD2, ARID1B, WEE1, EIF4EBP2, ESF1, HMGA1, GAPDH, IKZF2, SNRPN, CC2D1A, SKIC3, RTKN2, SPATS2L, TRNAU1AP, SNRNP70, TRIM24, PPP3R1, CERCAM, TOLLIP, HSD17B3, CACTIN, GSTA4, GLP2R, ATP1A3, MTMR6, CTTNBP2, PET100, RPLP0, RPS7, METAP2, ZBTB11, ZNF738, NKD2, HMGB1, MACIR, STAT1, MICALL2, SUCLG1, DOLK, FMC1-LUC7L2, ERGIC2, FAM161B, MSH6, CRMP1, FCGBP, DIP2B, ELP1, ZNF275, PLXNB3, FAP, VEZT, DDB1, ACTN1, ANKIB1, MED28, DOCK9, CHLSN, CYBA, MLXIPL, ERV3-1, ZNF91, SUCO, ING1, MSH2, ACO1, RAPGEF3, ZNF532, HDGFL3, VPS45, CHSY1, SVBP, DDX5, PSMD13, PSMD11, DVL1, MARCHF6, ARID1A, CHTF18, ARMC8, RFK, RAD50, MRPS28, HLA-DQA1, EBPL, MYO9B, NDUFA10, OPA1, PRAF2, ZNF33B, CANX, RPS19, PGAP3, OXLD1, GLIPR2, ARL16, METTL6, PRRC2B, LRP11, SIRPB1, SDF2, MZT2B, KCNB2, CERS5, RPL8, HEXIM1, RGS4, NEK9, SRRT, SPEN, FBXO11, KPNA5, ACTR8, H1-2, CHURC1, THOC3, KIAA0930, NAPG, TTC38, NHP2, GNG11, DST, DNASE2, SLC25A26, IFRD1, ZNF273, CALM1, NSUN6, PAM, MED13, HEYL, ZNF749, DHX34, CMSS1, GSTT1, SYT5, LDHA, CRYZ, LSM2, SOX2, FEZ1, SOX18, SLC25A3, MSI2, KIFBP, FXR1, EFNB3, HSPA8, ACACA, MNAT1, COL9A3, ELP2, STK10, COQ4, TMA7, BHLHE22, CARMIL3, FKBP11, PFKL, SACK1F, PDGFA, TMEM218, TMC6, COTL1, USP42, ZNF740, TBCEL, CDK5R1, NKRF, EIF3J, UCP2, ACSF3, CPT2, SMG5, TIMP4, KLC1, RFC4, SLC67A1, RPS6KA5, NUP35, B3GAT3, PCDHGA6, COX7B, SLC18A2, HFE, CCDC159, XRN1, DTX3L, TTC9C, MCM4, DZIP3, CNN3, CCDC22, WDR6, DHRS1, SEC31A, KPNA6, BCL2L13, FBH1, KHDC4, ARMCX2, MAGED1, GABBR1, ACYP1, SRD5A1, HSPA9, MRPL3, ACTG1, CCNI, CPVL, AEBP2, FOXF1, DIP2C, MTCL3, PHLDB1, CCT5, RBSN, MTREX, ACOT2, NPIPB4, AP2M1, FGF13, XKR4, HSP90B1, RGS1, SMIM26, RYR2, TSPYL4, TECTA, N4BP2L2, FOXL2, ZNF217, OBSL1, GFRA2, KIF26B, RAD23B, PPP6R1, CCDC34, SOS2, MASP1, TSPOAP1, NUP205, ZSWIM8, NUDT5, GNA12, TSC22D2, SUPT16H, FLT1, EDC4, CD34, TRIR, CAPN5, SNRNP200, NOMO1, AGGF1, ST6GAL1, GGA2, RND1, NOP58, PRKX, GPC1, CNKSR2, MAGED4, MICOS10, GART, JAZF1, ADH5, SERPINA3, MSRB1, KIAA0319L, RPL13, FAXDC2, TIAM2, SLIRP, PDIA6, CAPN2, MTRFR, LSS, RPL31, ALDOA, PAK2, WASHC2A, TNPO2, SEPTIN5, HDIP1, VTA1, AP1M1, MAG
